Source: Rummagene, which extracts columns of genes from supplementary tables. Genes are given as human symbols even where the study used another organism, and not in the table's order.

Genes (12): DCTPP1, RIGI, DCXR, GPI, FBXO46, MMP9, MAFF, CD164L2, FBXL15, RECQL5, BPTF, ADIPOR2
Column: v1.xml-Table_2-Gene_Symbol

Paper: PMC3327768
